Gene lists read by software from the paper's tables and supplementary files (Rummagene). Names were converted to human gene symbols, whatever the organism studied; row order is not kept.

Genes (5): ITGB5, LGALS1, MMP1, P3H1, SPP1
Column: KBIE_11_1822715.nxml--Gene_id; KBIE_A_1822715_SM8100.docx-0-Gene_id
Caption: analysis was adopted to identify the prognostic-related hub EAGs and obtain their regression coefficients (**Table 1**)  Multivariate Cox regression results of prognosis-related EAGs in HCCP3H1SPP1MMP1LGALS1ITGB5

Paper: PMC8291854
